Source: Rummagene, which extracts columns of genes from supplementary tables. Genes are given as human symbols even where the study used another organism, and not in the table's order.

Genes (10): ACTB, ATG4B, ATG5, ATG7, BNIP3, BNIP3L, CTSL, DDIT4, GABARAP, ULK1
Column: v1.xml-Table_1-Gene

Paper: PMC4818955
